Source: Rummagene, which extracts columns of genes from supplementary tables. Genes are given as human symbols even where the study used another organism, and not in the table's order.

Genes (16): ADAM29, ATF7IP2, C1orf21, CLVS1, COLGALT2, DDX19A, DNAJC1, DSEL, EPHA6, EXOSC7, GALNT7, GRIN2A, IFNA7, PRKCE, PTPRC, TMEM158
Column: v1.xml-Table_2-genes

Genes (16): CDC37L1, CHRNE, DDX19A, DENND4B, ENTPD5, GNA11, IFITM10, LDHAL6B, SEMA4G, SLC26A3, SLC4A9, SSBP4, TAS2R4, TRAPPC4, TRIB3, YWHAB
Column: v1.xml-Table_3-gene

Paper: PMC5671364
